Paper: PMC7142310
Source: Rummagene, which extracts columns of genes from supplementary tables. Genes are given as human symbols even where the study used another organism, and not in the table's order.

Column: fmed-07-00091.nxml--In_vivo
Genes (5): C5 CD38 IL6R KDR TNFRSF8
